Paper: PMC12289127
Gene lists read by software from the paper's tables and supplementary files (Rummagene). Names were converted to human gene symbols, whatever the organism studied; row order is not kept.

Column: ijmm-56-04-05586.nxml-Table_I-ELISA_kit
Genes (5): MMP13, IL17A, CCL2, IL10, ICAM1
